Paper: PMC4869393
Source: Rummagene, which extracts columns of genes from supplementary tables. Genes are given as human symbols even where the study used another organism, and not in the table's order.

Column: 12916_2016_617_MOESM4_ESM.xlsx-limma_UNS_Validation_Cluster1Cl-Unnamed_8
Genes (1940): GNPDA1, ADPGK, AHCYL1, ANKRD12, LASP1, NUP88, ADAP2, SPRED1, UBAP1, GPX5, RAPGEF1, NSMAF, HACD2, TPR, PRAMEF4, RAD21, RAB11FIP1, COMT, MYLK4, TNPO1, RRBP1, AKAP13, CCNI, MITF, ALOX5, PARP8, ATP1B3, KCNK12, IWS1, PTGER2, BTAF1, PAPSS1, S100A4, HNRNPA1L2, RPN2, RPRD1A, ARFGAP3, PABPC1, SLC5A8, THOP1, NLRP12, CIRSR, SPINT3, ATP5PB, PCDHAC1, PASD1, BCL2L13, DLD, CSTF3, CLIC5, ADGRE2, TMA7, SIGLEC14, PRDX1, PTGES3, WARS1, PELO, IFRD1, WDFY1, SLC25A16, ARPP21, RCN2, ABCA8, CPT2, PRDX6, GP1BA, ASS1, CHST7, PURB, NDUFA6, CAMK1, KIF5C, EBNA1BP2, TNS3, EAF1, HEBP1, ADIPOR1, AMY1B, PTGR3, TM9SF3, PSMD14, AGBL4, STMN2, SAR1B, PARVB, DHRS9, MDH1, MCOLN1, WDR12, MYL6, PTPN1, PRKAR1A, METTL1, SMIM11, ITGAM, NFKBIE, MSC, UBE2J1, ARCN1, MACROH2A1, XPO4, MKLN1, DERA, COP1, OLR1, CLIP1, MTX2, GJC2, WDR20, DAG1, YIPF4, CCL22, GPNMB, ACTR6, GAPVD1, ANTXR2, ATP6AP2, KCTD12, CLIC1, PRKCD, QSOX1, NDUFA13, ERAP1, POTEF, JOSD1, UGT2B7, MINDY1, BRI3BP, PEPD, FOXD4, SPTLC1, KRTAP21-2, PRKAA1, COPB1, GOLGA6B, PTH1R, USP39, SNX3, TCEAL3, ST14, APOC1, ACTRT1, TBXAS1, GPN1, KIR2DS3, HMGCL, PDHA1, EIF3E, HS3ST1, SLC38A9, TIMM22, CTSZ, MYO3B, EVI2A, ANXA5, TATDN1, SLFN13, NECTIN3, LEP, CEPT1, CD58, NDUFA10, TIPE1, PSMD1, ANKRD13D, CLEC12A, NUCLEOLIN, ACAT1, CCR1, GRAMD4, EDN1, EHD1, CD86, DNAJA1, ZNF557, CES2, FPR3, LARP1B, RAB32, DHFR2, MAPK1, SLC25A5, FBXL20, NXPH2, EIF4E2, NUP62, SMNDC1, TMEM115, GTF2E2, PFKFB4, PCDHA1, MTSS1, CYP1B1, PNPLA2, BAG4, ANKRD16, CNGB1, CDC123, PAK1, NOAZFP, RDX, ZNF860, TBX6, EIF4A3, RPAIN, HPCAL4, ATP6V1D, LONRF1, COQ10B, FAM90A7, ATP5F1B, GPR137, SNRNP40, NADK, CD1E, UBE2Z, CAMKK2, LY6E, SPG11, CSTF2, KIF1B, NR1H3, ARHGAP10, SLAMF7, ARRB1, XPR1, EIF3B, MYOZ3, NT5C1B, TIMP2, PSMD10, KDM1A, BAZ1A, ZNF485, L2HGDH, IL10RB, KLHL27, TSPO, AGAP4, UNC13A, SCPEP1, ZDHHC6, FLII, HIBADH, HMGN2, FCER1G, CCNB1IP1, PHACTR2, CANX, NUAK1, FRG1, ATP5F1A, AK2, ZNF296, ZFR, TMBIM4, SLC20A1, NKX2-1, VDAC3, NCOA4, SQSTM1, ARPC5, CXCL1, STAR, MGAT3, GSPT1, LRRC42, ATP6AP1, PPP2R3A, VAMP4, PSMA3, RPH3A, CLYBL, ACP2, ABCC3, EHD4, GSDMB, METTL17, OXCT2, PREP, SEC16A, SNAPC1, SIL1, TMEM183A, BPNT2, EVI5, CTSA, LHX2, AP3B1, RAB21, GNA13, KMT2E, SPANXA2, RPA1, PABPC1L2B, SRRM1, ICA1, P4HB, CUX1, GFPT1, UQCR10, SPOPL, EPB41L3, UQCC1, MAPK6, LEPROT, RFX4, TMEM106A, UBASH3B, UBE2E2, ALOX15B, OR10T2, TMEM87A, CXCL8, VPS41, SRSF1, CRB1, PICALM, MT1H, NENF, CSF1R, ATG10, PPP4R1, TSEN34, NUP214, NUP85, PLXNB2, TPP1, TNFRSF1A, COMMD2, NEK6, S100A12, TBC1D2, PDE9A, NBPF10, PLIN3, BRSK1, ATXN2L, SUSD6, PIK3AP1, PRDM1, MET, RPS3A, PSMD4, MCTS1, APOF, TACC1, MBOAT2, PRPF4, KIDINS220, CFAP74, TMPRSS7, ZNF577, ZNF845, IGF2R, CISD2, IRF2BP2, SAXO6, SPN, RPL4, HDGF, G3BP1, AMER2, RBM3, TIMM23, IL1RAPL1, MYL12A, FLVCR2, GPR137B, AMOTL2, SELENOS, RIOK3, MSX1, HPRT1, DEFB103B, HSBP1, SURF4, IKZF2, SLC66A1, OAZ2, NOL8, CETN2, CSN3, SLC7A7, KLHL34, RNPS1, ACP5, ARHGAP22, NETO2, NR2E1, TRIM33, PCLAF, SLC25A13, CPNE8, RAB31, HADHB, FH, SDCBP, RBM14, MAFB, CASP3, RBM47, ARK2C, ZNF626, B4GALT5, FBXO33, PACRG, RAP2A, LEMD3, CMKLR2, TLR1, SLIT2, DAZAP2, PHF19, SNX29, ELAVL3, TNFSF13B, SLC38A6, PILRA, SLC25A3, GPX8, RPS7, ZFYVE21, P4HA1, IL10RA, GK, CDC5L, ATP6V0B, HAUS4, HLA-DMA, SASH1, PCK2, PLEK, NUMB, TAX1BP3, RPL10L, ITIH4, GAPDH, XRCC5, TUBA1B, NFKB1, CCL3L3, EIF3L, NCF2, FYN, CTPS1, CACYBP, SPANXB1, TP53BP2, RAB10, HNRNPD, DDX21, MARVELD3, GIMAP2, UBE3C, CLDND1, BTG3, HEMK2, RNF135, EEF1A1, TATDN3, CPXM2, MYLIP, PCDHA9, HPSE, PACSIN2, HOXA5, RAB7B, ARPC2, PRICKLE1, ATP6V1B2, SNX11, ZNF716, GAA, APCDD1L, NLRP5, SCAMP1, CPQ, MAN2B2, SPHK1, SRP9, CAPZA2, ENHO, STRIP2, TCIRG1, PPFIBP2, CISD1, KARS1, PPFIA1, PAPOLA, GNAL, COPS3, EFR3A, BCL3, CLDN23, MEX3C, LCP1, MYO5A, PIGN, LAMP2, ITGAX, ATOX1, KYNU, AGAP6, MYOF, PTP4A2, SH2B3, ZNF672, PPARD, FERMT3, LMTK1, IGLL1, ZFAT, CRTC3, SLC15A3, CPNE3, CKAP5, EDEM2, ZSCAN18, DIAPH1, NONO, PRKCB, VSIG8, PLCG2, MRPS16, CHML, MMGT1, NOSIP, TAX1BP1, RAB22A, GPC4, GPX1, POLR1B, NADSYN1, YBX3, STRADA, COX19, ARID5B, DEFA5, RAP1B, SPATS2L, LIN52, FBLN7, FUT6, LYN, SLC30A4, CCT6A, EXO5, PEA15, HSP90AB1, GPC6, GHITM, KAT2B, ZNF223, ZNF600, PIGY, HES6, DYM, AQP9, CTNNA1, SLCO3A1, AKT1, HPCAL1, RIT1, NUP54, MTDH, USO1, MRPS18A, ALDH3A2, ATG3, RPL18, ICA1L, FOXP1, LILRB2, ATP1B1, SPIRE1, RGL1, DBNDD1, NKX2-2, RAB27A, RPS6KA1, SLC11A2, GMPR2, OSGIN1, ITGA5, ZFP42, VRK3, A1BG, ANKRD36B, TMBIM6, HLA-A, TSC22D1, NPL, MAGEA10, SSTR2, BCAT1, ZFAND6, ATF6, MATK, DCAF11, ABR, TRMT10C, IFI6, ASIP, CNEP1R1, SIPA1L2, HNRNPU, SIAH3, CBFB, HSPA8, MAPRE1, RPL10A, VPS37C, APEX2, PAK2, PFKM, DHRS7, ADH4, PMPCB, UBQLN1, GTF2H5, LIG4, SERPINB6, CXCL5, TTL, ZKSCAN1, SLC43A2, HLA-DPA1, STARD8, MPHOSPH10, SGK1, DCTD, PGAM4, TSR1, RPRM, ERICH1, CCL7, RAC1, RHOA, CIAO2A, HADHA, GPI, SEC11A, GCLM, FGD2, CNBP, MAP3K2, ARPP19, ZFAND5, GDI2, EVI2B, UTP6, PROM1, VASN, COL17A1, MT1G, NPC1, PRAMEF15, WDR74, ACOT13, CHST2, RCAN1, NFATC2IP, ATF5, ITGB2, COMMD8, FGF9, NEXN, IFNGR1, PLAAT3, PDCD4, VMP1, CDK9, ANXA7, ARIH2, ZNF160, SRGN, SEC23B, SPATA9, SIX4, PLAAT4, NRK, GADD45G, RILPL2, STX6, ZNF790, IFNGR2, PTGR1, TXNDC12, USE1, NRP1, HSPA1B, GRIK2, AHSA1, WDR1, SOD2, TMEM127, MS4A4A, BDNF, MGAT1, TNFRSF21, ST3GAL6, BRCA1, CD99L2, RASSF2, GDPD1, MYC, RAB43, PIK3C3, SERGEF, RHOQ, GLRX2, BLZF1, ECHDC1, SLFN11, FABP5, ZCCHC14, ADA, NBPF9, DNAJA2, LACTB, SUCLG2, CASQ2, ISL1, CHUK, VPS35, PIGX, ZNF318, BST2, IL3RA, PDIA4, CNOT7, PCDHB9, SCFD1, CD81, GLIPR1, CA2, IDS, SUPT20H, KIF5B, DNAJC30, PSMC6, PAIP2B, DMAC2, DSTN, PTAFR, KRT40, TBCE, TMX1, CD84, GLRX3, NFYB, BRSK2, SLC4A5, RHBDD2, USP1, CARD9, MAT2A, ZBP1, AKIRIN2, GPR68, HNRNPH3, LRTM1, CCT2, PAQR8, VASP, INPP1, SPG21, SLC35B3, PMP22, H3-3A, SSB, TXNL1, IRAK3, CDC20, ATP6V0E1, CD9, BTN3A2, LARP1, LYST, NCK1, AMIGO1, NCKAP1L, TMEM9B, MTMR6, VIM, IER3IP1, TMED2, SPEN, ABCG1, HACD4, POLR3GL, OSTF1, HSPA14, TMEM38B, GNL2, ARPC4, CCL2, PPT1, ZNF438, FGL1, FCHSD1, PHKG1, HECTD2, YAF2, DHRS4, CHMP5, RAC2, FGL2, SLC1A3, MANBA, NABP1, PJA2, CRYBA2, MAP2K4, HEXB, RHOT1, CTSB, FAT3, FCAR, CEBPA, RXRA, NTAN1, NEO1, QPCT, MSMO1, GNB4, RNGTT, RARS2, OR2L3, PEX2, CYB561A3, MOGAT1, CCDC85B, CLEC2D, VSX1, ENTPD3, OSGEP, SDSL, H6PD, OTUB2, PABPC5, SLCO2B1, TMED5, LY96, SLC35G5, RIPOR1, PLA2G2D, PGK1, EIF3A, PATE1, ACO2, STX3, FOS, IL4I1, ZNF773, N4BP2, CHST3, ADAP1, WDR37, PPM1F, PDE7A, MAGEL2, MBTD1, ATP6V1A, ATP6V1B1, PGD, KATNA1, ST13, FAM20C, MYBPC1, LRPAP1, CHADL, DHX32, SYK, TDRD1, PSMA6, CDK5RAP2, SLC7A11, ZNF526, PNISR, ANKS1B, METTL3, TBCC, MTMR14, URM1, HNRNPA2B1, HSPA4, SIDT2, EIF2AK4, TEX2, PRKAG2, CBX3, TBK1, XPA, HDAC2, GMFB, MECOM, LTBR, SSX4, ZNF786, AIFM1, VMO1, CALM2, LRRC37A, KDM2B, TST, CFLAR, DPEP2, RTN3, SGSH, PDE8B, HSD17B11, BCKDK, NBPF20, SQOR, HSP90AA1, DOP1B, WIPF1, RTN4, ZNF14, GAPT, RNF149, MYADM, CSMD1, KLHL12, PCM1, M6PR, SLAMF8, PTTG1IP, RAB8A, UQCRC1, ARID1A, GYG1, IRF5, STX4, CST3, MFSD11, AIF1L, RPL5, MYO9B, MARCKS, DNAJC10, BEND7, ADNP, ALCAM, PSPC1, VAMP7, BTF3L4, ANPEP, UBR7, BCL6, IRX3, IKBKG, PRDX3, KLF9, CHORDC1, NIBAN2, PGAM1, ANXA11, RYK, FUCA1, TTC3, EEF1B2, GSTO1, LLPH, MTPN, EMILIN2, FANCD2, FCRLA, FBP1, DRD3, RCOR2, HSP90B1, NUP37, NR4A1, POLH, LAT2, CYBB, RPS6, SLC9D1, PHKB, EPHA10, SCD, CTSL, NASP, KPNA4, KCNJ6, SYT7, ING3, SPATA31C1, ZNF320, PON1, KCNN4, ATP6V1E1, AMT, SLC39A8, DCLRE1C, NNAT, SH2D5, DEK, HDAC8, MTHFD2, HTRA1, LTV1, CASP1, RNF130, PML, NCBP2, SH3KBP1, MN1, CXCR4, HYDIN, CTSC, MBNL1, JAKMIP2, KLHL8, SPDYE1, TTLL12, SLK, GLB1, UNC93B1, ZNF676, MERTK, OR4N2, FLI1, ATP6V0C, LAMTOR3, SPPL2A, NUDT9, ABHD17C, RSL1D1, PLPBP, GPR65, G3BP2, ZNF771, ANKFY1, GLUD1, PSMC1, AGPS, PLAUR, SIGLEC6, CAPS2, TPD52L2, SYCP1, CREG1, TDP2, SLAMF6, UBXN2A, KTN1, ADCY3, IRX1, OCIAD1, AHNAK, ACSL5, GYG2, S100A10, RABGGTB, MGST1, MAP3K8, SF3A2, DKC1, HSPH1, ZNF563, ALDOB, HCST, BHLHE40, VCF2, GARIN1B, CLEC5A, DLST, NELFCD, LITAF, TMED1, AGPAT2, VAMP3, DUSP8, VHL, SYNJ1, DRAM1, ADO, XAF1, STX11, PLPP3, B2M, GRTP1, SRP72, RDH13, NACA, PRRT2, PPP2CA, UBE2I, PDPR, PRAF2, HOXC9, CDC37, PTK6, ARL8B, DEFB130A, SDHB, SCYL2, PPP3CB, EIF2B2, NINJ1, PDP2, NRSN1, NR2F1, TOP3A, CD36, AKR1A1, EFHD2, TSC22D2, TMED9, MEGF6, IL13RA1, CYFIP1, CMTM6, ACTR3, CCL4L1, IRF8, DENND11, NR2C1, SLC14A1, DAAM1, FIBP, CITED2, NAMPT, UBE2G1, NAGK, TMEM255B, XRCC6, PRRG4, LTA4H, TXNIP, FYTTD1, MS4A7, S100A11, SPRR1A, CLTC, METAP1, LCMT1, RPL6, TLE5, MEF2C, GTPBP10, IRAK1, CASP4, PACRGL, CD63, UBE2A, TRIM10, IL1RN, RTN1, GNA12, TUBA1A, TIAM1, LHFPL2, HSD17B1, EMP1, TENT2, PTDSS1, GLA, TPST2, IL18BP, SFXN3, BCAP31, ELF1, POGK, DYNC1I2, DDX1, AGAP1, PPBP, KCNS2, SORCS1, IMMT, SCARB2, RTEL1, RHBDF2, NSUN2, TFIP11, LIPT1, MYB, MAL, STT3A, TANK, SNX2, TNFSF15, CDC16, RBM25, SRP54, TXNRD1, PDSS1, BNIP3L, SLC1A4, TTC8, NUP107, RPN1, ADSS2, PIM1, RNF112, OR1J1, PCNA, RIN2, MCM2, C5AR1, CMAS, NAP1L1, ATP6V1H, BIRC3, RAD51, CYP27A1, CD53, TSPAN18, SLBP, ACTR2, ARHGAP17, CYB5R3, EGR2, NRROS, PSEN2, EDARADD, EIF3D, FCGR3A, ACAA2, SHTN1, CEBPB, LY86, STX7, TM9SF1, CXXC5, DOCK2, TUBB2B, GRM3, TGIF1, TRAPPC10, SPC24, PRCP, ZNF763, RRAGD, PPCS, RHOU, GABRB1, APRT, PIGF, PCYOX1, COLGALT1, SLC35H1, NEDD4L, RAN, CYRIB, CLTA, IER3, SLC25A43, FKBP3, AVPI1, SP3, RPE, MOB1A, DPP8, EWSR1, TPST1, MYO1F, OXTR, ARSB, STARD13, TBC1D9B, SLC35B1, TOP2B, GPR26, SERPINB1, MMP7, ANKRD33, TP53INP1, KLF11, ZMIZ1, HACL1, TOP1MT, USP3, PLEKHB2, GLB1L, KIF19, TRIP12, PHACTR1, AHR, DDX19A, WDR17, ANXA2, CIDEA, ILF2, SH3BGRL, SPCS3, GALNT3, FGGY, FAM90A1, NXNL1, RB1CC1, MPP1, CRKL, TNFSF14, DAB2, MEAK7, NOL11, LGMN, PRNP, TRIM41, DSE, OXR1, SRXN1, PLD3, ADAM17, TCP1, GRAP, EYS, TMEM131, CLEC4A, OLIG2, MINK1, LRSAM1, CUL2, PPM1K, NSF, PLEKHN1, UTS2B, PINX1, DCAF13, CALU, CUL4A, ZYX, GSR, NYX, IER5, UBE4A, NACC2, MTIF2, CTSS, EP400, RACK1, MRPL57, INTS8, TRPC4AP, INSIG2, NUP93, DBT, KMO, SLC27A3, ZC3H15, TRMT5, SMAD5, TESC, CD82, PSMD12, FXR1, CES1, PRPSAP2, LYAR, DUSP1, CYB5R5, RNF13, HOXC4, RABEP1, HMGCR, PRMT3, LILRA3, OCIAD2, RNASE7, ASAP1, STIP1, TNIP1, CALN1, ITGB1, HAUS2, ULBP1, CAT, NRDC, SERINC1, MAPK13, FGR, CCDC125, PLOD3, EFCAB14, RECQL, HINT3, PRAMEF9, GGTLC1, SSR2, NCSTN, S100A9, KDSR, ENO1, ACADVL, MTREX, IGF2BP2, SERTAD1, NPC2, TXNDC9, BTN2A1, ZEB2, RCBTB2, VAV3, KEAP1, PIAS1, ZNF627, AMY1C, ME2, H2AC1, HTATIP2, CLK1, CAST, STXBP1, OSBPL8, ROCK2, DKK4, MICU2, B4GALT1, THOC1, VPS26A, TPM4, ZNF468, LAMP1, APH1B, FNTA, CDKN2C, VPS26C, COL28A1, SDC2, ZMPSTE24, ARHGEF35, CSF2RA, EI24, COQ9, NDUFAF7, RELL1, APOE, LACTB2, FTH1, SRSF5, FEZ2, KLK2, AMD1, SSX2, RBM23, HMOX1, CAB39, POLR3C, HNRNPM, AP4E1, MAFF, CCNY, CNDP2, UBC, CDK5R1, TGFBI, PCDH17, CHSY1, EPRS1, CXCL16, TMBIM1, TM4SF19, TFRC, LGALS1, SPECC1, RPL15, TALDO1, BCOR, MAPKAPK3, ACTG1, PHLDA1, DUSP6, ZNF668, GCA, EEF2, CDKN1A, MKNK1, EFTUD2, PTPN6, ZNF25, FZD7, PLEKHO2, SNX10, PTPN12, GAS7, ACOX1, DNAH6, ERO1A, SOWAHC, MXD1, CA12, TMEM167B, NOP14, FBXW11, PDLIM7, CD96, FHOD1, PPARG, SERTAD2, APOBEC3F, ADIPOR2, GLOD4, ACTB, STAT3, RNF213, MAP3K4, PSMB1, HAVCR2, MOB3C, UQCRC2, TMEM209, GRPEL1, TKT, ACSL1, CD276, PCBP1, CSE1L, ZNF385D, EXOSC1, ALK, SMARCD1, KCNK6, TMEM216, YWHAQ, C3AR1, ELOVL1, ARF1, ADIPOQ, MBP, DDB1, TMEM138, SERPINB2, GNB1, FAM131A, SORT1, FAM120A, RAB8B, LARP7, ELMO2, TM9SF2, ACVR1B, SYNJ2BP, RASD1, METRNL, IFNAR1, YWHAH, AGGF1, SPAG9, PPP1CC, MMP9, PIP4K2B, CCNDBP1, ACSL4, NXF1, SLC16A3, HK2, TMEM158, OPA3, CD68, SERTAD3, GPC2, ALDH8A1, AGAP3, GSDME, PSAP, DNAJB11, TUBB6, HERC5, ACSL3, PATL1, LMNA, PLRG1, NEURL1B, ZCCHC9, GABPB2, TNFAIP3, PALM2AKAP2, CD55, ZDHHC14, DNAJB6, ATF6B, CDR2L, CAPZA1, DHX15, SUGP1, NUBPL, NGLY1, CTSH, KLF17, MGST3, SIRPA, NQO1, PLXNA4, PPP1R15A, TAB2, SLC66A3, TRAM1, IQGAP1, GLRX, ACER3, PKM, DHX29, CYTH4, MLKL, ANKRD44, CCDC93, REEP5, ADM, GFOD1, SLC25A25, KLHL28, ZNF93, CLDN14, UGP2, RAB13, COQ2, TGM3, ANXA1, JUN, DEF8, KLHL5, DPYSL2, SLC43A3, RHBDL2, CSRP1, COPA, KIAA0408, SIN3A, SLC31A2, ACVR1, TYROBP, CD44, REV1, ERGIC1, PIM3, NPTN, NFKBIA, SIRT5, ACBD3, ATG7, NOC3L, ARHGEF2, LAMP3, AP1S2, CFD, CCRL2, TFAP2D, GP6, BID, CROT, COTL1, NTRK1, IFNLR1, TRAK1, KLB, LPCAT1, TMED7, ACTR3B, LEO1, PLIN2, GNGT1, KIAA0319, ZFHX2, FOXD4L4, ARL17A, SEC61A1, MAP3K7, ZNF669, DEGS1, CSTB, PROX1, GSN, ME1, ZFP91, TAPBP, ADAMDEC1, HLA-DQB1, ACOT9, PDK4, EML4, RSU1, ZNF785, PID1, NIPA2, KCTD7, SERPINA1, UBL3, HINFP, IAH1, BMP8B, GNA15, CRLS1, MSRA, VCAN, CHST15, ZHX2, TRIM13, HIF1A, PDPK1, PPP1R11, PXMP4, PTGR2, SCN1A, ABCA9, PHAX, CD163, ANKRD10, DLC1, ATF3, STOX2, HCK, AVPR2, TM2D3, ANGPT1, ODC1, FCHSD2, SUPT4H1, EIF4A1, DHX40, SEMA6A, SDHD, DCAF6, TMEM59, IL18RAP, LPXN, MBOAT7, LILRB3, UBAC1, NSMCE3, HSPA1A, HLX, RAB7A, STARD7, SLC39A1, LST1, TCEA1, CD14, NUDT5, EIF2A, E2F6, ATL3, HSPD1, ZNF562, TTLL10, ABCA1, WSB2, AIF1, OR4K13, RRAS, TMEM33, RASSF6, HK3, SLC41A2, SLC4A8, PDS5A, TMEM156, SCG5, MCM6, VCP, BEX3, ELK1, LAMC1, GLIPR2, CDK19, GNS, STOM, ANKRD30B, PLEKHM2, CHST12, CALD1, SKAP2, CYP4B1, MMAB, GABARAPL1, SPR, SLC19A2, LAP3, CCL8, ROM1, DECR1, DRG1, COL8A1, ADA2, POLR3E, SYPL1, PSMC2, OLFML2B, MORF4L2, DNAJB9, VAT1, LINGO2, DUSP3, JCHAIN, ZNF114, ETS2, TUBA1C, MCHR2, PAICS, DENR, AP3D1, SLC11A1, NMT2, IGSF6, PPP2R2B, RAP2C, FCF1, IRAK2, TNFRSF25, NCEH1, HSCB, CLRN1, ASCL2, CDV3, TRIM56, FAF2, SETD3, CD83, UBA6, PGBD3, PTPRE, LYZ, RTCA, ASCC1, CD48, LPL, CORO1C, RPL17, LIPA, RNPEP, SLC25A24, WFS1, RAB3IP, BTK, RNF183, LGALS3, POLA2, HIGD1A, FNDC3B, CSK, GBGT1, FTL, OAZ1, CCT8, FCN1, DYNLT3, SPP1, NEK8, SEC22C, PRRC1, EIF4G2, G6PD, SUMF1, ASL, RNH1, ANKRD22, MAD2L1BP, SUMO3, GBA1, HLA-DRA, IBTK, ZNF281, GJD4, ZNF622, UBE3A, ABHD3, IFI30, PDXK, RAX2, KCNB2, SH3GLB1, DYDC1, YWHAG, TP53I3, PLA2G7, LAPTM5, SRC, HEATR3, KDELR2, BTLA, ANKDD1A, CD74, IARS2, RNF20, ZNF536, NOL10, HNRNPR, CRCP, PLIN5, MSRB1, FOXD4L1, DCUN1D5, SKIC8, TMEM44, HSD17B4, PPP2R3C, PLEKHG7, APOBEC3D, RSPO1, SLC25A20, WAS, LMNB2, SEZ6, PATE2, PPM1M, SOBP, AFTPH, ZNF556, LMO3, ID2, CAMK2B, ALDH9A1, SLC44A1, SEC22B, DDX5, TNFRSF1B, FCGRT, ANGEL2, KANK4, PLAU, SYAP1, MFSD1, UBE2E1, FOXA2, LDHA, LIMS1, FAM181B, CD151, ZNF500, HTR2A, P2RX4, GSTP1, ST3GAL5, RAB9A, TIMP1, TRIB1, LILRA2, SYNPO2L, GRN, AASDHPPT, NFE2L2, S100A8, MAP3K3, PTBP3, ZNF655

Column: 12916_2016_617_MOESM5_ESM.xlsx-Pathway_genes-cluster_1
Genes (41): STAT2, EIF2AK2, PML, EPSTI1, SAMD9L, STAT1, IRF7, PHF11, PGAP1, TRIM5, GBP1, CHMP5, GCH1, IL15RA, HELZ2, UBE2L6, TAP2, RSAD2, PARP9, IFIT2, TRAFD1, IFI44L, HERC5, IFI44, OAS2, TNFSF10, TAP1, SP110, IFITM1, IFITM2, ADAR, TRIM22, FBXO6, IFIH1, ZBP1, CXCL10, PLAC8, NT5C3A, IFIT3, PARP14, NMI

Column: 12916_2016_617_MOESM5_ESM.xlsx-Pathway_genes-cluster_1_1
Genes (68): IL13, FLT3LG, TNFSF10, TNF, CSF3, CCL3L1, CCL2, TNFRSF14, CXCR4, IL18RAP, IL12RB2, CCL4, CCR7, CXCL11, IL2RA, TNFRSF1B, IL15, IL23A, CCL18, CXCL8, CCL20, IL20, CXCL2, CXCR6, IL6, LIF, CXCL9, IL18R1, CCL3L3, TNFRSF25, LTB, CCL1, CXCL10, OSM, IL1B, MET, CSF2, IL12B, IL21R, CXCL13, TNFRSF13B, FLT4, IL15RA, IL19, CCL3, CCL19, IL1A, TNFRSF9, IL12RB1, TNFRSF4, TNFSF15, IL7, IL2RB, IL10, LTA, FAS, TNFSF4, CCL22, CCL4L1, TNFSF13B, CCL17, CXCL1, IL17RB, TNFSF9, CD40, IFNG, CXCL3, IL24

Column: 12916_2016_617_MOESM5_ESM.xlsx-Pathway_genes-cluster_1_2
Genes (31): APOBEC3F, TGFBR3, ENPP4, ORMDL3, KLRD1, CD2, SP4, SYTL2, GZMB, GZMK, CD8A, STAT4, PRF1, GZMH, IL2RB, SH2D2A, FEZ1, CHST12, GNLY, SYNE2, PTPN4, AUTS2, TBX21, TARP, PDGFD, NKG7, PLAAT4, CTSW, CCL4, GZMA, NCR3

Column: 12916_2016_617_MOESM5_ESM.xlsx-Pathway_genes-cluster_1_3
Genes (54): STAT3, SOCS2, CSF3, SOCS1, PIK3CG, IL26, STAT1, IL12RB2, PTPN6, IL6, OSM, CCND1, CCND2, CSH1, SOCS4, SPRY1, STAT5A, IL2RA, IFNLR1, IL5RA, IFNG, SOCS3, IL2, IL24, CBLB, IL19, STAT4, IL7, SOS1, IL12B, CREBBP, IL15, JAK2, SOCS5, IL4R, IL21R, IL15RA, IL10, PIAS4, IL22, PIAS3, PIM1, IL12RB1, CSF2, PTPN11, STAT6, IL23A, BCL2L1, PIK3R1, IL2RB, STAT2, LIF, IL20, IL13

Column: 12916_2016_617_MOESM5_ESM.xlsx-Pathway_genes-cluster_1_4
Genes (9): NFKBIA, TNFAIP3, LTA, NFKB1, TRAF1, TNFRSF1B, RIPK1, IKBKB, TANK

Column: 12916_2016_617_MOESM5_ESM.xlsx-Pathway_genes-cluster_2
Genes (83): PLOD1, AGTRAP, PLOD3, IL13RA1, SEMA3C, LAMP2, GNS, MAPKAPK3, IL10RB, HMOX1, CKLF, OS9, GORASP1, SH3BGRL, HIP1, RNPEP, ZDHHC7, KLHL18, SLC12A9, MACROH2A1, ZYX, ANG, CAMKK2, HEBP1, PGD, MTX1, NPL, ANPEP, ATP6V1A, TBC1D8, TAX1BP3, CRTAP, RXRA, RGS19, CLCN5, ATP6AP1, LEPROT, AP2S1, NANS, FCGRT, MGST2, CTSB, MLX, PXK, LRP1, HSBP1, CD302, TFEB, CORO1C, MFSD1, PSTPIP1, PAK1, CPQ, ITGAM, STX10, TALDO1, MSRB1, MYO1F, NEU1, FUCA2, EVI2B, FCHO2, LTA4H, DSC2, ATG3, SORT1, PGLS, COMMD9, DAPK1, TM6SF1, CLEC4A, TKT, ACER3, CCPG1, PDXK, NAPRT, IMPA2, PYCARD, PYGL, SH3TC1, GPX1, PPT1, SETD3

Column: 12916_2016_617_MOESM5_ESM.xlsx-Pathway_genes-cluster_2_1
Genes (58): NEU1, LAPTM5, NPC2, AP3B1, ATP6V0C, SGSH, CLTA, LAMP2, CLN5, LGMN, PSAP, CTSZ, ACP2, PPT1, LAMP1, FUCA1, GALC, CTSD, ATP6V0A2, SORT1, GUSB, CLN3, ARSB, ATP6AP1, NAGLU, MAN2B1, TPP1, GNS, AP3M1, ATP6V0A1, HEXB, SLC17A5, HEXA, ACP5, CD63, NAGA, MCOLN1, CTSS, AP3D1, MANBA, AP1B1, AP4E1, CTSB, GGA2, DNASE2, ATP6V0B, GLB1, NAGPA, ARSG, ARSA, ATP6V0D1, AP1S1, SCARB2, SUMF1, GAA, AP3S2, LIPA, AP3B2

Column: 12916_2016_617_MOESM5_ESM.xlsx-Pathway_genes-cluster_2_2
Genes (49): NQO2, TK2, IFNGR2, MGAT1, CTSB, LTBR, APH1B, SLC16A5, TNFRSF1A, TTYH3, ARHGAP26, FGD4, SDCBP, CDA, RNF130, SLC19A1, LST1, ATOSB, TYROBP, NUP214, BRI3, LYL1, SUPT4H1, CD163, BLVRB, VAMP3, ACER3, FUCA1, TIMP2, LILRA6, SIPA1L2, MS4A6A, P2RX1, LAMP2, IFI30, PRAM1, PTTG1IP, DOK3, RXRA, FBP1, RBP7, SLC49A4, RNF135, APLP2, ITGB2, ATP6V0D1, NPC2, TLR4, STXBP2

Column: 12916_2016_617_MOESM5_ESM.xlsx-Pathway_genes-cluster_2_3
Genes (59): NDUFS3, COXFA4, NDUFS2, ATP6V1A, CYC1, NDUFS7, ATP5MF, NDUFA6, ATP6V1F, NDUFA7, NDUFB6, NDUFS8, ATP5F1D, ATP5PD, SDHB, COX7B, ATP5F1A, ATP6V0A1, COX7C, NDUFV3, NDUFA1, ATP5PF, COX6A1, ATP6V1C1, ATP5F1E, ATP6V0D1, NDUFB2, COX5A, ATP5F1C, ATP5PB, NDUFB9, SDHC, NDUFA10, NDUFA11, NDUFS6, NDUFS1, COX8A, NDUFC1, ATP6V0B, COX10, COX5B, UQCRC1, ATP5MC3, NDUFB7, NDUFC2, NDUFB3, NDUFS5, UQCRH, NDUFAB1, NDUFA8, COX4I1, UQCRB, ATP6V0C, ATP5F1B, ATP6AP1, ATP6V0A2, ATP6V1D, NDUFA2, NDUFV1

Column: 12916_2016_617_MOESM5_ESM.xlsx-Pathway_genes-cluster_2_4
Genes (69): NDUFS8, CYC1, STXBP1, SDHC, UQCRH, UQCRB, NDUFB7, KCNJ11, ATP5F1B, COX6A1, COX5A, NDUFA13, UQCRC1, NDUFC2, COXFA4, ATP5F1D, ATP5PD, SDHB, COX7B, NDUFS7, NDUFS1, GNAI2, CACNA1E, COX7C, IDH3G, ACO2, COX4I1, NDUFV3, PRKACA, VAMP2, MDH2, NDUFS2, GNAI1, ATP5PF, SYT5, NDUFB3, NDUFA11, COX5B, NDUFV1, ATP5F1A, CACNA1C, ETFB, ATP5MF, COX8A, NDUFC1, PFKL, NDUFA2, NDUFA1, ATP5PB, PFKFB4, RAPGEF3, NDUFS3, ALDOB, NDUFS6, NDUFB2, ETFA, NDUFA8, ATP5F1E, NDUFS5, NDUFA10, ATP5F1C, NDUFA12, NDUFB6, ETFDH, NDUFA6, NDUFAB1, NDUFA7, IDH3A, NDUFB9

Column: 12916_2016_617_MOESM5_ESM.xlsx-Pathway_genes-cluster_2_5
Genes (25): PFN1, CFD, GAS6, LAMP2, CALM2, CALM1, PECAM1, SERPINF2, FLNA, PROS1, ACTN4, CD9, A2M, TLN1, VWF, PSAP, CFL1, WDR1, CD63, HSPA5, TIMP1, SERPINE1, PPBP, SPARC, CAP1
